Gene lists read by software from the paper's tables and supplementary files (Rummagene). Names were converted to human gene symbols, whatever the organism studied; row order is not kept.

Genes (7): GLDC SLC6A5 GLRA1 GLRB SLC6A9 SHMT1 SLC32A1
Column: toxics-04-00019.nxml--Human
Caption: As outlined in **Table 7**  Zebrafish genes involved in glycine neurotransmissionGLDCSHMT1SMHT2SLC32A1SLC6A9SLC6A5GLRA1glra2glra3glra4a192125GLRB445193

Paper: PMC5515482
